Paper: PMC4346123
Source: Rummagene, which extracts columns of genes from supplementary tables. Genes are given as human symbols even where the study used another organism, and not in the table's order.

Column: 12890_2015_Article_2.nxml--Unnamed_0
Caption: To determine intrapulmonary inflammation mRNA levels of pro-inflammatory cytokines interleukin-**1**  Specific real-time PCR primersIL-1βIL-6TNF-αiNOSCOX-2AREGTNCPPIAsENACg
Genes (5): AREG, IL6, PPIA, PTGS2, TNC
